Source: Rummagene, which extracts columns of genes from supplementary tables. Genes are given as human symbols even where the study used another organism, and not in the table's order.

Genes (1320): PHF11, RPL22, DCBLD2, RNASEH2C, LAMB3, ZNF106, CD99, PSMC6, TNKS2, HSDL2, ASPH, RANBP3, RBMX2, ID1, CRYAB, NAA50, TRPC4AP, GMNN, RPS19, HSPA5, CISD1, VAV3, TMEM167A, SERTAD1, PLEKHA5, KATNAL1, OGFOD1, ILK, PAXX, ZFP36, PBRM1, HSPA1A, PLP1, ANXA1, MCAM, HELLS, PLEKHA4, WDR74, ADRB2, PRPF39, EIF3D, RETSAT, EIF4A2, RPS24, CD59, GPR155, ANKRD44, GNB4, IFITM1, SART3, KNOP1, HERPUD1, GPX1, STAT1, LRRC59, SLC39A4, TFAP2C, NAXE, ITGA6, MARCKSL1, RBBP7, SLC38A2, DSC3, ABHD2, DTYMK, EIPR1, PPP6R2, DNAJC13, MCM5, SCCPDH, IER5L, SORD, MARK3, HNRNPD, BTG2, ZNF518B, S100A10, NFKBIA, ANKRD26, CAVIN3, SPEN, TRIM47, MPDZ, CTSB, MAD2L1, CTSK, CAMLG, RPL21, EHF, HAT1, G3BP1, RPL4, PERP, MSN, INSIG1, DTD1, MT-CO2, NAV2, RPL37, NSD2, ADGRG1, SMARCA4, FAM111B, MAP4K4, CREB5, RGS12, CSPP1, ZNF354A, GUF1, PCID2, IRF1, CKS1B, TSPAN14, CDKN3, PYCR1, IFITM2, RAB38, PTGDS, IDH2, PEDS1, EPB41, CENPW, USP18, RPL8, SPARC, RPL10A, BCHE, PUS7L, NUFIP2, TJP2, XPO1, TP53I3, NEDD4L, RPL24, SERPINB5, SETD5, TCERG1, SRRT, HERC5, HLTF, PPP1CC, CLSTN1, RPS15A, CHCHD3, ADAMTS1, ORAI2, NUDT1, IRX2, DYNLT1, UBE2L6, RIPOR2, RCAN3, TIMM17A, IRF2BP2, PIGX, NFATC2IP, SLC1A3, CEBPD, NOP14, TRIM37, FN3KRP, DNAJC9, NCOA7, MSH2, LACTB, SOX4, DDX6, C1orf56, CTSZ, JUN, MYLK, FANCF, ACAA2, RICTOR, APOC1, PRELID1, NIPSNAP3A, RPS3, DCN, PRC1, TMEM160, FRMD4B, FOSB, RHOV, KDM2A, POLE3, MCMBP, HSPA2, SLC25A6, NHLRC3, CXADR, RSRP1, USP46, DHX9, REL, RTP4, APOE, PRKAR1A, TRIM27, SPTAN1, SPTBN1, CENPH, RPL34, SMC3, FKBPL, CBX5, BAZ1B, HMGB2, DBI, THOC2, LAMTOR1, HLA-E, EDN1, MFSD2A, PCLAF, PIK3CB, MX1, ATP5MC2, NUP58, NCAPG2, PKM, ISY1, GSDMD, PTGES3, COPS4, ENO2, ARHGAP10, GMPR, TMEM14B, LY6D, GNG12, MTREX, HNRNPA3, ARMC1, DCT, HERC6, INTS15, TRIM56, POLI, CYGB, CPVL, TRAPPC1, SHFL, RPL3, MT-ND2, PARK7, USP32, BRIX1, TARS1, RAB11FIP1, PAK1IP1, CTDSPL2, GRN, TAP2, MYLIP, PTRH2, BOC, LRCH4, CEP57, ZNF394, TTC39C, RAD51AP1, RALGPS2, AKR7A2, HEY1, TXNDC9, ALG8, UBA52, RLF, KIN, SRP9, NFIX, WEE1, AMD1, HSP90AB1, FEN1, PNPLA8, PTPRF, RGS20, ADAT1, ACTR2, BCL11A, SOCS6, HDLBP, ZFYVE16, PTTG1, RFC4, CDC6, SDC1, PLEKHA2, ST3GAL1, ZNHIT6, MTHFD1, SRSF3, RPLP1, SELENOW, AHNAK2, MYL12A, C1orf122, CHD1, PHLDA2, WARS1, IFIT1, SHISA5, IER3, SNRNP25, STX7, NSD1, APEX1, PSAP, DNPH1, RARRES2, ATOSA, PTPRZ1, MT-ND4, HLA-A, MED8, TENT5A, BOP1, SYF2, RPS17, PSME1, NOP53, LYRM2, ATP2B1, MPP1, ATG2A, DZIP1, APOL6, GRWD1, RACK1, DAAM1, KDELR3, CARHSP1, ECHDC2, COX19, RPS3A, EPRS1, TUBB, ANKMY2, TCF7, APLP2, SLC43A3, TIMP2, EMP3, RPSA, PCMTD1, LTB4R, ITGB1, RPS27, PAG1, RORA, NR4A2, CDC73, PDZD8, UBE2D3, RSL1D1, ACAT2, SPINT1, HMG20B, FBXO6, RPL12, GAR1, TPX2, SRPK1, LAP3, CIPC, CCT5, ACTB, CIAO3, RUVBL2, ZWILCH, DCTPP1, STIP1, SLFN5, ZWINT, SERPINE2, MED21, NOLC1, S100A16, NIN, MT-ND3, LPL, RASSF8, LDLR, LIMD2, SCD, DDX52, EEF2, RARA, UBE2T, SLC25A5, RRS1, TSC22D3, BAG3, CACYBP, L1CAM, PNRC1, DUT, PARP14, SPATA33, RPL6, BICD1, MIA, IFIT3, OPTN, KLF5, ANKS1B, MYO1B, ATG12, HELB, IFI44L, GINS2, BTF3, NAPA, PLIN2, SP110, CD63, TIPARP, IFI44, TMPO, TGFB1I1, DNAI3, ADD3, SYT8, SNRNP40, LUC7L3, ARPC2, DAPK3, RNASEH2B, RPS27A, CLDN4, MSH6, EZH2, ANXA8L1, KMT2C, MFGE8, KHK, WRAP53, RPS6KA5, S100A11, ANXA2, NACA, PA2G4, MON1B, GADD45G, DUSP12, IFFO2, CEP72, PPP1R10, ITPRIPL2, GTF2I, COPB2, ILKAP, RFC2, ANKRD36, TSLIG3C, ARID4A, PUS7, IFI35, FEZ1, RPL26L1, SDC4, SERBP1, HSPA9, SRP68, SCFD2, HTT, XPC, RNF213, KPNA2, RBM3, C19orf33, HES1, PTPN1, H2AZ2, TMEM41A, PRELP, TKT, DDR2, MIS18A, RPS28, SOX15, LSM3, PPIB, MTHFD2, GTF2H5, HMGA1, SETD6, IFIH1, HMGN1, TOB1, ZNF480, CCNT2, PNPT1, DYNC1H1, GPATCH8, ING2, NASP, RPS7, FAR1, TRPM1, PSME2, HEXIM1, CSNK1A1, RPE, NUCLEOLIN, DLST, TM9SF2, PPP1R15A, SLC2A1, NDUFS2, EWSR1, COMMD7, MIA3, LAD1, GNAI3, ZNF576, ZC3H12A, COIL, CASP3, RPL37A, QPCT, PFN2, HNRNPDL, SWAP70, SOCS3, RNF168, NBL1, FSTL1, PHPT1, TUBB2A, SOX11, RPUSD1, HSPA8, CTSD, GSPT1, MORC3, TOB2, NDRG2, SNRPB, RHOB, ASNSD1, HMGB1, TMEM97, EPB41L3, CEP152, TSPO, MT-ND4L, RPS15, CENPK, RESF1, POMP, DUSP1, MAFF, GCSH, FKBP14, RPLP0, RPA1, MORC4, PHIP, MGP, TOMM20, RPL7, GCDH, MT-ATP6, IFI16, RHOBTB3, BRD2, LGI3, USP1, KMT2A, LGALS3BP, HNRNPM, KHDRBS1, SRSF10, EGR1, HDAC5, MKKS, EIF1AX, TCF19, GGH, SPTSSA, MGST2, TAF4B, IPO5, CEP170, KDM6B, COL17A1, ETS2, IMPDH2, CHSY1, TEDC2, GTF2H3, IER2, PWWP2A, EMP1, PMEL, AQP3, RPL18A, OSTM1, DHTKD1, HEXA, TOP2A, RPS13, RUNDC1, PDIA4, LAMA3, RPL30, GTF2H2, CXCL14, AGTRAP, JARID2, AP1S2, SF3B1, KRT1, FEM1B, NDUFA9, EXPH5, EMP2, ACIN1, CCDC167, NR4A1, EIF3E, HNRNPC, KLF3, TPPP3, AKAP8, TOMM7, CANX, DNMT1, LYPD3, GRINA, KCTD12, MITF, SRM, PHGDH, EML4, CALR, PDE4DIP, CHD1L, RRP7A, GATA3, EPB41L2, LSM5, ZMAT2, MDM4, CHD6, PPP6R3, CRYL1, RPS10, RUVBL1, TDRD3, KRT13, DDIT4, E2F1, PTCD3, PLEKHH3, SEMA3C, VPS26A, DERA, RIPK4, PRDX4, TBC1D7, DHX58, HLA-F, HES6, NMRAL1, RPLP2, ZNF503, YARS2, TRA2A, TRIM44, SINHCAF, PPA1, TYR, PPFIBP1, KCNE4, KAT6A, RANBP1, CLK1, RPL39L, SPAG9, CTSC, CDCA4, OAS1, TXN2, IMMT, STAT3, PCNA, RNASEH2A, GPSM2, CDC50A, SP100, DNAJC15, SFN, WSB1, POLDIP2, IPMK, ATF3, KATNA1, H2AZ1, TPM4, KDM5B, PDLIM1, MCM2, MT-CYB, FKBP10, SLTM, VEGFA, RPS5, LNP1, GBE1, TMA16, GAS2L3, DHX33, JUND, FABP5, BST2, STOML2, MIMS2, TLK2, RCC1, PMP22, SSB, ACYP1, LPAR6, RPL41, MT-CO1, IRF7, NUP93, RPL15, VEPH1, H2AJ, PMAIP1, IFIT2, CDKN1A, TSPYL2, LDHB, CKLF, NUSAP1, CST3, HNRNPA0, YAP1, DSP, RAB8A, EXOSC8, CCDC50, CREBRF, ADM, NUPR1, DST, RNF7, SGCD, KLHL24, CYSLTR2, TCEAL7, MX2, GGCT, IRAK4, HNRNPR, THUMPD1, GPNMB, ARHGEF12, RND3, ISG15, CCT8, DKC1, NFAT5, CCT4, SRSF2, MLANA, PSMB9, SLBP, LGALS3, S100A8, FAHD2A, ADAR, CITED2, PARG, RCCD1, CD320, BCL2, PAWR, ISOC1, DTL, RPL26, MCM6, ZEB2, STAT2, OCA2, DHX15, MRPL37, RPL13A, MKI67, SRSF7, RPL11, MEIS2, MCM3, TNPO1, CNDP2, CWC25, GPBP1, UBA2, PLTP, PLSCR1, OGFR, EPHB6, ZNF217, NME1, ARIH1, OLA1, ALDH3A2, NUP107, TAF1B, NET1, SPATS2L, FBXO32, BEX3, SCARB2, CLSPN, ATAD2, RHOC, ATF4, RPL35, PACS2, TIA1, UBB, RPS9, ID3, FOS, RPS8, SAMD4A, SYNE2, SLC25A4, TPP1, CALD1, CASP8AP2, TIMP1, RBM25, LARS1, TOPBP1, ETV5, HNRNPA2B1, AHCY, LMO4, RPS4Y1, ARL4D, TUBB2B, KIF20B, MAP4, MIDN, NCAPH2, TK1, MCM7, DLC1, DMKN, MCOLN3, S100A14, TYMS, ATP6V0E2, TOR1AIP2, GOLGB1, PTBP1, SMARCA5, GPR143, HSPD1, DHX36, CCDC137, VAMP5, NUP37, SCARB1, ZBTB11, CYBA, GALNT3, PDCL, NFIA, NT5C3A, ETV3, IL17RC, EFNA1, SMARCC1, CDCA7L, NTRK2, MCL1, TYMP, PAFAH1B3, MTF2, LUZP1, NCKAP5L, ANLN, SNW1, RPS14, TLE4, CEP41, TRIM63, EI24, PDXDC1, UGDH, TAOK1, PRKG2, MYL6B, HACD3, C4orf33, CDC45, RBCK1, REV3L, PRKDC, DUSP6, PRKD3, EXT2, UBQLN2, HOOK1, ENC1, YJU2B, CCT3, ANXA5, EIF2S3, COL7A1, AAMP, MZT2B, EIF2B3, AGPAT5, IFRD1, CHD2, GPAT4, TMEM70, GBF1, CSTB, IFITM3, GALNTL6, NAA15, RAB21, CCT6A, SMIM30, RPA2, RPL29, TFAP2B, RPA3, FARP1, APPL1, MYC, NFATC3, RBM26, RPL32, PHB1, MRPL42, RPL36, SLC24A5, TUBB4B, ZFP36L1, PDCD4, RANBP6, ITGAV, CBR1, FDPS, ARL4A, TAPBP, NOP58, AVPI1, IGFBP3, DDX5, TRAF4, TYRP1, IFT25, LIG1, HSP90AA1, PRIM1, MAFB, CDT1, FXR1, RBBP8, BTG1, JUNB, ERRFI1, HLA-C, KLF10, ACAD9, PLAAT3, STEAP1, YTHDC2, TOP2B, MKNK2, ID2, RPL13, NFKBIZ, RPL38, MT-ND5, PAQR4, UQCC5, SHPRH, UCHL5, FRZB, TOPORS, DBR1, TANC1, BRWD1, HMGN2, PKNOX1, WNK1, LONRF1, RNF34, BHLHE40, TOX4, RPS18, MPDU1, GNG5, PLEKHA1, KRT5, RPL18, SERPINB2, ING1, PAMR1, CBR3, FRMD4A, DPH5, ACOT7, TNFSF10, PLK2, RFC3, POLR3K, NOP56, AHCTF1, KLF6, UBC, TIMELESS, PDLIM3, NR4A3, CA14, CHAMP1, RPL31, GART, CLEC2B, RPS23, TTF2, SLC25A36, MDN1, RPL39, NUP88, TAP1, STAG2, PYCARD, ZC3H13, REEP5, TXNIP, JAG1, DUSP23, JUP, SYNGR1, EPSTI1, RPS4X, OSBPL8, CRABP1, HADH, FSCN1, ABCC5, DDOST, ZNF655, RAF1, STRAP, IFIT5, AHSA1, INTS6, CAPG, CYB561A3, HNRNPA1, HNRNPU, CETN3, H3-3B, CPAP, IP6K2, RPL5, TMX4, PIN1, DUSP2, PTN, NPM3, POLA2, BOLA3, MEF2A, PARP9, HSPB2, MSC, BBS5, KRT10, SPINT2, PNN, FKBP11, MAST4, PHF14, SLC7A8, MYH10, NNT, RPS27L, KRTDAP, XAF1, CCND1, CDH1, TMSB4X, KLF4, PAICS, NRP2, IGFBP7, MT-ND1, TSPAN10, TEX30, NES, IFI27, DYNC2I2, SERPINF1, PSMC3IP, LY6E, RPL14, MCF2L, SPIRE1, CCN1, DVL3, SGK1, S100A1, CRY1, PCSK2, MYO5A, CSTA, SPATS2, DIDO1, MT2A, TMOD3, SLC35B3, ISCA2, CPSF3, CDK2, STMN1, SELENOP, SERF2, VRK1, RPS2, ZFC3H1, TUBA4A, SF3B2, LSM4, DOLK, TOMM40, ATRX, ZDHHC5, SMC5, TUBA1A, PDIA6, CDS2, DONSON, AIDA, CCT2, DPF2, MFSD12, KLK11, GADD45B, MYO10, TSN, QPRT, BAZ1A, EIF2S1, SHMT1, KANK2, DHFR, RGS10, CCNL1, RAB27A, ARGLU1, CFAP20, CHD4, ARID5B, SMC4, HEATR1, ZNF280D, DEK, GTPBP4, CHAF1A, DNAJB1, BBC3, DSG1, RPS21, UBE2G1, USP48, TMSB10, SDF2L1, MZT1, TUFM, ATAD5, MAL, DNAJA1, RPS16, SIGMAR1, FAM8A1, ARL5B, PARVA, PLAT, PSAT1, RPL23, LGALS1, HLA-B, ANKRD17, EIF2AK2, PTMA, MLEC, RERE, MT-CO3, CENPM, JMJD6, TUBA1B, C1QBP, SRGAP1, TRIM69, CKS2, IL6ST, FERMT1, CHMP5, RPL36A, B2M, NFYB, PUM2, TBX3, SLC25A25, PSMB5, P3H1, PDLIM5, BHLHE41, GPC1, S100A9, RPS6, CDK17, ENO1, MFAP1, ERBB3, FBXW7, EEF1B2, APCDD1, IMPA2, INPP4B, POLD2, RAN, MAP4K5, SRSF6, TSC22D1, PATJ, DDIT3, RPL28, CDH19, RPL19, RPS6KA3, TFDP2, DENND2C, FSAF1, ANAPC11, HNRNPH1, NISCH, MCM4, SLC1A5, PSMB6, GADD45A, SFPQ, ORC6, ABL2, RPL9, SNCA, TACSTD2, CD47, SDCBP, KRT15, NOA1, ABRACL, DUSP4, IARS1, IFI6, TMEM131, RPL35A, FXYD3, HAUS6, CENPU, NAA16, RPL7A, UACA, RPL10, H2AX, GSTO1, NPM1, YBX1, FGFR2, CCL27, S100B, TSNAX, RPL23A, ZFP36L2, HSP90B1, GSS, FABP7, HMGB3, RAB32, TIPIN, POSTN, TPGS2, ZNF143, TGIF1, GSTP1, HLA-DPA1, FUS, DNAJA3, PGLS, KRT14, FAM167B, RPS25, CENPF, GGNBP2, ALDH16A1, ARID4B, P2RX7, PSMB8, UNG, MRPL32, TNRC6B, NUCB2, EIF3A
Column: pbio.3002776.s011.xlsx-S2B-gene

Paper: PMC11364419 (part 2 of 2)
